Paper: PMC9723240
Gene lists read by software from the paper's tables and supplementary files (Rummagene). Names were converted to human gene symbols, whatever the organism studied; row order is not kept.

Column: Table7.XLSX-Up-regulated_421-Gene_Name
Caption: Click here for additional data file
Genes (133): ANKRD37, VCAM1, LGALS3BP, STT3A, TAGAP, NCOA3, SAXO1, GLMP, VTN, DCAF12, VIP, PTK7, ALCAM, MPL, FOXC1, RGMB, ZNF699, PKD1L1, ZSCAN31, KAT2A, CD14, THAP10, TF, SPTLC3, ATP6V1B2, SEMA6A, ATXN7L2, SMIM33, SPAG17, CFHR4, PABPC4L, ABCA9, DSCAML1, FKBP9, NPTN, KRT85, WDR76, EPX, TTN, SLC36A2, PLOD1, HSP90B1, IGSF10, HLA-C, YOD1, GOSR1, PLEKHA4, SLC9A4, TMEM94, WIPF1, MUC15, LPAR4, GRIN1, XPR1, CNTN5, RASAL1, SSH3, MYO16, C4orf54, THBS1, MUC20, GSG1L2, ZNF274, UMOD, GPR20, TASOR2, RNF146, EIPR1, CEP128, PTGR3, CCDC196, LAMC1, PCDHA6, POLR3B, B3GAT1, YLPM1, RALGAPB, NUDT22, GLI1, CD274, TSR1, PTPRH, PARP6, ERO1A, PLD1, FIGNL1, LAMP1, SULT1A2, MAEL, EVPL, SMG9, LAMA5, GALNT1, CD6, AK9, MTMR2, TMUB2, ANO2, FAAP24, MTPAP, RBM12, PTPRB, CACNA1G, LRRC40, GRM6, TNRC6B, APOB, NCR3LG1, CILP, BTBD8, FOXD4L5, NEURL4, FANCA, MEX3A, TMEM63B, TDRD15, LDLRAD4, ADARB1, SSR2, TMEM126A, UBR4, CUL9, CAPNS1, ZFR, NPC1, LGI2, MACF1, SERPINB12, NHS, BAG4, PLEC, MAST2, RNGTT

Column: Table8.XLSX-Down-regulated_325-Gene_Name
Caption: Click here for additional data file
Genes (119): MTCL2, PLXNB2, SCN2A, SELP, TSGA13, TC2N, MASTL, GAL3ST2, CD63, IRF2BPL, FAM114A2, CNTNAP5, PML, DSEL, DCAF6, ADGRA2, FUS, OFD1, CACNA1G, MTERF4, SGK2, TIMP1, SLC24A1, ANKRD55, MAP3K7, FGFR1, OSBPL11, GABRG2, TNFAIP2, ZKSCAN2, MRPL47, PAPSS2, LAMA1, CTSO, MRO, SRRM2, RAD17, NEB, MICAL2, XPNPEP2, PEG10, YBX3, RNF6, HYOU1, DAPP1, GALNT5, FAM120B, CRYBB3, QRFPR, MUC6, DCAF16, ZNF281, ABCB6, FLT1, ENPP7, VIPR2, SSBP2, FBXL20, PKD1, AGBL1, ADGRG2, POM121L2, VCPIP1, SHARPIN, NLRC3, FAM91A1, MAMDC4, MGAT4B, ATXN2L, FAR1, EFNA5, SGF29, DNAH8, KRT85, ANKFN1, LRRC40, MYO16, ANKRD37, EPB42, UBD, ABCA9, NLK, TEKT3, RBKS, POGLUT3, CLTC, SCN9A, RYR3, MYB, HCCS, ASAP1, RNF138, GAL3ST3, TRRAP, ATP6V1A, VWA3A, IL33R, EMID1, THBS2, B3GAT1, SLC6A14, GK2, CPLANE1, INO80, PIF1, ADH7, DDB1, ATP6V1B2, TAS2R3, RASIP1, CASK, HOXC11, STPG1, POFUT3, KIF18B, GASK1A, THADA, LETMD1, AKAP6
